Paper: PMC3896349
Source: Rummagene, which extracts columns of genes from supplementary tables. Genes are given as human symbols even where the study used another organism, and not in the table's order.

Column: pone.0084770.pdf-0-gene_s
Genes (10): SLC2A1 CTNNA3 LRFN2 SPATA19 ZNF608 LPP FUT9 MMUT POU5F1 CNIH3
